Paper: PMC11330812
Source: Rummagene, which extracts columns of genes from supplementary tables. Genes are given as human symbols even where the study used another organism, and not in the table's order.

Column: fimmu-15-1428773.nxml-Table_4-Gene
Genes (10): LCP2 GLIPR1 HLA-E GBP1 HLA-A HLA-F SRGN CTSS CTSH PTPN6

Column: fimmu-15-1428773.nxml-Table_4-Gene_1
Genes (10): TNFAIP8 CD44 PSMB8 TAP1 CCL5 CASP1 IFI30 HLA-B ICAM1 HLA-C

Column: Table_1.xlsx-Final_TF_score_2-TFSymbol; Table_1.xlsx-TF_score-Unnamed_0
Genes (644): SCRT1 SPI1 TCF7L2 SCRT2 MYBL2 ZBTB7C GLI3 NEUROD2 TBX3 ETV1 WT1 NR2E1 NR0B1 HBP1 RXRA GATA2 MEIS3 ZNF32 TERF2 DMRTA2 ZSCAN10 MYF6 BARX2 NR1H2 RFX3 BBX RELB GATA1 RORC TFE3 KLF1 RUNX3 KLF8 PITX2 TBX15 HAND1 MBD2 GFI1 ELF4 ZHX1 HSFY2 TLX3 TFDP1 FOXD2 POU3F3 PAX4 SPZ1 PDX1 ATF7 MYOG POU4F1 XBP1 PAX2 GSX2 NANOG NFATC3 PHOX2A FOXC1 PAX5 SREBF2 MEOX2 HOXA3 E2F3 TFAP2C RXRG JUND THRB BPTF BCL6B GMEB1 ETS1 GATA3 SOX12 HOXC13 USF1 MEIS1 FOS OLIG1 LEF1 THAP12 KMT2A POU5F1B EOMES DLX6 YY1 HLX MEF2B TLX2 DLX4 TLX1 IRF8 ZNF683 HOXD10 SOX18 FOXA2 SMAD2 TCF7 FOXI1 ZNF202 EGR3 NR1I3 NR4A2 NHLH1 NFE2L1 HES5 FOXO6 HOXA13 DMRTC2 SMAD1 ETV6 GATA4 CREB5 MYPOP FOXO1 GMEB2 BATF3 ATF4 TBX21 ZNF282 TEAD4 TFAP2B HOXB13 ELF1 TCF4 YBX1 NR5A2 ZNF75A THRA NFKB2 HOXD13 MEIS2 HOXC8 GLIS1 ONECUT3 TBX20 ZNF740 STAT1 IRF4 HIF1A RHOXF1 GBX1 PKNOX2 VENTX POU6F1 GABPA SOX17 STAT6 E2F1 FOXO3 NR1I2 ERG RFX4 JUNB ZNF143 SMAD4 OTX2 NFATC4 VSX2 NFIB CUX1 HMBOX1 ELK1 IRX2 FOXP2 ZIC2 HSF1 VSX1 GLIS3 PLAG1 E2F2 ZNF219 ZNF35 ZKSCAN1 STAT3 RELA SP4 RARG BACH2 SRF FOXK1 FOXA3 KLF2 EBF1 HOXD11 ZBED1 ZNF713 IKZF1 TBX2 E4F1 PBX3 ZIC1 TFEB FOXL1 PAX6 ESR1 ETV7 NR5A1 PBX2 SHOX2 BSX HOXA1 NFYC FOSB ETV3 REST ESX1 HOXB6 NR4A1 RFX1 PRDM1 NKX3-1 MYC ZIC4 ESRRA EGR2 HOXC12 LMO2 CREB3L1 MSX1 ATF1 ATF5 ZBTB49 NPAS2 ZFHX2 POU2F1 MAFF DMRT2 ENO1 ZNF589 PHOX2B EVX1 HOXC6 HIC2 TCF24 MZF1 SOX15 NR3C2 STAT2 LIN54 HEYL ZFX IRX1 RUNX1 HOXB2 TCFL5 HOXA2 PLAGL1 E2F5 ESR2 FOXC2 NFYB TBX5 TP63 PBX1 MLXIPL NKX2-3 CLOCK SPDEF HESX1 ZEB1 EHF FOXM1 ATF2 FOXP3 TGIF2LX MAFK FOSL2 NKX2-2 HIVEP2 STAT5A SOX4 IRF2 ZNF333 FOXG1 ONECUT2 HOXB8 SOX3 FOXH1 FOXJ3 VTN GFI1B BHLHE40 RFX5 POU2F2 ZBTB4 ZIC3 DMBX1 NR2C1 LHX2 LMX1B SOX21 ONECUT1 TEF ZNF148 TP53 MESP1 HEY1 ZFHX3 CREB3 SMARCC2 ETV4 DMRT1 ZBTB7A ERF TBX1 ZBTB7B HOXB7 PROX1 EVX2 TBX4 RUNX2 NHLH2 JUN TGIF1 DLX2 AIRE POU1F1 NR2E3 EPAS1 PITX3 MGA RAX2 BATF IRF5 HAND2 EN2 ARID2 PTF1A HOXA5 TP73 ELK4 SREBF1 ZBTB1 IRF9 FOXF1 FOXO4 MYB LHX3 DDIT3 HOXB5 LMX1A E2F4 RREB1 ESRRB ZNF423 NR4A3 CEBPG MEOX1 HMG20B HOXB3 RAX MAX HOXC11 SOX7 KLF3 SIX5 PPARG GCM2 HOXB1 LHX1 BARHL2 SOX5 PPARD KLF5 HIC1 DMRT3 CEBPD GLI2 BARX1 AHR NFE2 ETV2 LBX2 AR HOXA9 CREB1 TET1 FOXF2 MYBL1 LBX1 HIVEP1 RARA LHX9 KLF14 USF2 OVOL1 FOXP4 SOX6 EN1 ZSCAN16 ZBTB33 MAFB PPARA ASCL1 TFAP4 CEBPB EMX2 HOMEZ FUBP1 MNT ELF5 EGR1 TFCP2L1 HLF NR2F6 MAZ OLIG2 TCF3 HNF1A FEV SP3 HES7 BHLHE22 THAP1 TCF12 TBP NEUROG2 ZNF263 GRHL1 PITX1 KLF16 NKX3-2 KLF15 DPRX ZBTB18 CPEB1 SOX30 CEBPE ZKSCAN3 JDP2 HOXD8 IRX5 TFCP2 INSM1 HMX3 PAX7 HOXC10 HOXD12 HSF2 NR1D1 MAFA MEF2C HNF4A CDX2 NR2F2 MNX1 SMAD3 CENPB SOX10 HSF4 DLX1 BMAL1 FOXQ1 MXI1 ELF2 MITF ZNF384 NFYA NFKB1 TOPORS HES1 MYF5 VAX2 NFIA PAX8 TBXT ZBTB47 ZNF350 MLX DRGX RARB ZBTB6 CEBPA UNCX POU4F2 GLIS2 STAT4 GBX2 OSR1 NFATC2 RORA BRCA1 STAT5B MSX2 PGR MIXL1 SMARCC1 POU2F3 GSX1 CUX2 FOXP1 ZNF232 HEY2 NKX2-8 NR1H4 TFAP2D POU5F1 SOX2 GSC2 HHEX SOX8 HOXD9 ESRRG POU3F4 KLF4 PROP1 FOXJ2 HMGA2 ELF3 ATF6 CREM ALX3 FOXD3 ELK3 OTX1 BCL6 NR6A1 ZBTB3 HLTF ETS2 E2F6 NFE2L2 FOSL1 PAX3 NFIX CDC5L CBFB DLX3 VDR MEF2A HMX1 HOXA7 CEBPZ REL GCM1 EGR4 TFEC GSC SOX9 TEAD1 MECOM POU3F1 CTCF IRF3 HINFP NR2C2 NR3C1 RXRB HNF1B NRF1 SP8 TWIST1 E2F7 HNF4G TBX19 SPIC MYOD1 PAX1 FOXD1 GATA5 ARID3A TEAD3 PAX9 NKX6-1 TBR1 SHOX CREB3L2 NFATC1 ALX4 FOXB1 MTF1 FEZF1 FLI1 SOX14 TGIF2 MEF2D PURA CIC BHLHA15 NOBOX POU6F2 ZSCAN4 NKX2-1 IRF1 LHX6 DLX5 ISX SMAD5 ATOH8 BACH1 DBP E2F8 DNMT1 ID4 ZNF784 NEUROD1 ATF3 MSC SP1 EMX1 TFAP2A NPAS4 IRF7 NRL ARID5B SP2 BHLHE41 NAIF1 CTCFL EP300 PKNOX1 HES4 FOXA1 GLI1 POU3F2 ARX NR2F1 SIX3 RBPJ ZBTB14 DBX2 PRRX1 ZNF281 MAFG NKX2-5 ALX1 TAL1 KLF13 SRY PRDM4 IRF6 ETV5 TCF7L1 RFX2 NFAT5 PATZ1 ZNF274 VAX1 KDM2B HMX2 CDX1 BCL11A ARNT ARNT2
